Paper: PMC12815013
Gene lists read by software from the paper's tables and supplementary files (Rummagene). Names were converted to human gene symbols, whatever the organism studied; row order is not kept.

Column: RA-016-D5RA07636F-s001.pdf-8-Atoms
Genes (10): C12orf57, C2, C3, C4A, C5, C6, C7, C9, F2, F3
